Source: Rummagene, which extracts columns of genes from supplementary tables. Genes are given as human symbols even where the study used another organism, and not in the table's order.

Genes (12): CSNK1G1 DHH FBXW11 GLI1 GLI2 PTCH1 WNT1 WNT2B WNT3 WNT4 WNT7B WNT9A
Column: 12917_2022_3316_MOESM5_ESM.xlsx-Sheet1-Unnamed_4
Caption: by regulating different signal pathways (Additional file 4). The Hedgehog signaling pathway (Additional files **5**)  Additional file 5: Table S5. Differentially expressed miRNAs induced by H. meleagridis at 10 DPI regulating the gene expression in Hedgehog signaling pathway

Genes (61): AGAP3 AP2B1 AP2M1 ARAP3 ARFGAP2 ATP6V0A4 ATP6V0B ATP6V0D1 ATP6V0E2 ATP6V1G3 CAV3 CCR5 CDC42 CHMP1A CHMP4C CHMP6 CLTB CTSS CXCR1 CYTH1 CYTH4 DNM1 DYNC1I2 EPN3 ERBB3 ERBB4 FGFR4 FOLR1 FOXG1 GBF1 ITGB2 ITGB3 ITGB5 KDR LAMP1 LAMP2 M6PR MVB12A MVB12B NOS3 NOX1 NTRK1 RAB5C RAC1 RHOA RILP RNF41 SCARB1 SEC61B SH3GL1 SH3GL3 SRC STAMBP THBS4 TUBA1A TUBA1B TUBAL3 TUBB VAMP3 VPS37A VPS4B
Column: 12917_2022_3316_MOESM6_ESM.xlsx-Sheet1-Unnamed_4
Caption: activate the Hedgehog signal pathway to inhibit intestinal inflammation and balance inflammatory cytokines [85, 8**6**]  Additional file 6: Table S6. Differentially expressed miRNAs induced by H. meleagridis at 15 DPI regulating the gene expression in Endocytosis and Phagosome pathway

Paper: PMC9188098
